Paper: PMC12810561
Gene lists read by software from the paper's tables and supplementary files (Rummagene). Names were converted to human gene symbols, whatever the organism studied; row order is not kept.

Column: mmc1.docx-3-Name
Genes (13): ABCG2 ACE AKR1B1 G6PD HPRT1 IL6 MAOA NT5E PDZK1 PPARG PYGL TNF XDH
